Gene lists read by software from the paper's tables and supplementary files (Rummagene). Names were converted to human gene symbols, whatever the organism studied; row order is not kept.

Genes (668): ABHD13, ABHD17B, ABI1, ABI2, ACSL4, ACTN1, ACTR3, ADAM17, ADAMTS5, ADARB1, ADCY3, ADCY7, ADGRA3, ADORA2B, ADPRH, AEBP2, AGO1, AGO3, AGO4, AGTPBP1, AHR, AKAP13, AKT3, ALDH1L2, AMD1, AMER1, AMOTL1, ANAPC1, ANKH, ANKRD13A, ANKRD27, ANKRD6, ANKS6, ANXA1, ANXA3, ANXA8L1, APLF, APOBEC3C, APOL6, APP, ARAP2, ARHGAP21, ARHGAP31, ARHGEF10, ARHGEF9, ARL10, ARL4C, ARL5B, ARL6IP6, ASAP1, ASXL1, ATF7IP, ATG4C, ATG9A, ATL2, ATP10D, ATP11A, ATP11C, ATP2C1, ATP5MC2, ATP6V1E2, B3GNT5, BACE2, BACH1, BACH2, BAG2, BBOX1, BICC1, BICD1, BICD2, BIRC2, BIRC3, BLOC1S1, BMAL2, BMPR2, BNIP2, BTBD3, BTC, BTN2A2, C1GALT1, C1R, C1RL, C1S, C21orf91, C22orf23, C9orf85, CA13, CACHD1, CAD, CALD1, CALU, CARD6, CAV2, CBL, CCDC50, CCDC82, CCDC88A, CCDC93, CCNY, CCNYL1, CD47, CDC14B, CDC50A, CDH3, CDIN1, CDK6, CDKL1, CELF2, CEP170, CEP57, CEP85L, CFI, CFL2, CFLAR, CHIC2, CHMP4C, CHST11, CHST3, CLASP1, CLCN4, CLCN5, CLIC4, CLMP, CMPK1, CMTM7, COMMD2, CORO1C, CPNE8, CPQ, CREB3L2, CREB3L4, CRLF3, CRYAB, CSNK2A2, CTTNBP2NL, CWC22, CXCL16, CYB561D2, CYP7B1, CYRIA, DAPP1, DARS1, DCBLD1, DCXR, DDR2, DDX18, DENND2B, DESI2, DIAPH2, DISC1, DNAJB4, DOCK5, DOCK7, DPYD, DPYSL2, DRC9, DSC2, DSC3, DSE, DSG2, DSG3, DUSP11, DZIP1, ECHDC1, EFNA5, EHBP1, EIF5A2, EML4, EMP1, ENOX2, EOGT, EPB41L2, EPC2, EPHA2, EPS15, ERC1, ESYT2, ETS1, ETV3, ETV6, EVC2, EXT1, FAAH, FAM107A, FAM135A, FAM168B, FAM171A1, FAM3C, FAS, FAT1, FBXO17, FBXO48, FERMT2, FERRY3, FGD4, FGFR1OP2, FHIP1A, FLYWCH2, FMNL2, FNDC3B, FNDC4, FOXC1, FOXL1, FOXN2, FOXN3, FRMD3, FUT4, FZD6, FZD7, GABARAPL1, GABPA, GABRP, GAMT, GAN, GARRE1, GCFC2, GLG1, GLIPR1, GLS, GNPTAB, GOPC, GPM6B, GPN1, GPR161, GPR180, GPR75, GPRIN2, GRAMD2B, GTPBP8, H6PD, HACD1, HAPLN3, HDAC4, HID1, HIVEP2, HMGN4, HNRNPLL, HPS5, HS2ST1, HSPA4L, HYCC1, HYCC2, HYPK, ICAM1, ICE1, IFFO2, IFI16, IFNAR2, IFRD1, IFT43, IGF2BP2, IL18R1, IL1RAP, IL34, INO80D, INPP1, INPP4A, INTS6L, IPO5, ITGA9, ITGB4, ITGB8, ITPRIPL1, ITSN2, JOSD1, JRKL, KANK1, KANSL1L, KCMF1, KCNK5, KCTD9, KDM4D, KDM5A, KHDRBS3, KIAA1549L, KIAA1671, KIAA1755, KIF1B, KIRREL1, KLF11, KLF12, KLF13, KLF5, KLHL21, KPNA3, KRT23, L3MBTL4, LAMB3, LAMP2, LATS2, LBR, LDHB, LEPROT, LGALSL, LHFPL2, LIMK2, LIMS1, LPCAT2, LPIN1, LRCH1, LRIG3, LRP12, LRP6, LRRC8C, LRRK1, LSM14A, LUZP1, LY75, LYN, MACF1, MAFG, MALT1, MAML2, MAP2, MAP3K2, MAP7D3, MAPK1, MAPK14, MBNL1, MBP, MCFD2, MDFIC, MEF2A, MEMO1, METTL4, MEX3C, MFHAS1, MGAT5, MIA, MICAL3, MICALL1, MID1, MLLT10, MLXIP, MMGT1, MMP7, MOB3B, MPZL2, MPZL3, MRAS, MRPL53, MRPL54, MRPS34, MSANTD3, MSANTD4, MSL3, MSN, MTHFD1L, MTMR2, MYG1, MYLK, MYO1E, MYO9A, NAB1, NABP1, NCK1, NCK2, NCKAP1, NDEL1, NDUFA2, NDUFAF7, NDUFB10, NEMP2, NFAT5, NFE2L2, NFE2L3, NFIB, NFIL3, NHSL1, NMI, NMT2, NOTCH1, NPAT, NPC1, NPR2, NRP2, NSMAF, NT5C2, NT5DC3, OGFRL1, OPTN, OSBPL11, OSBPL3, OSBPL9, OSMR, OTUD4, OTULIN, PABPC4L, PAG1, PAPOLG, PAPSS1, PAQR3, PAQR8, PATL1, PCNP, PCNX1, PCNX2, PEAK1, PELI1, PGM2, PHACTR2, PICALM, PIK3AP1, PIKFYVE, PIM1, PITPNB, PIWIL4, PKD2, PKP1, PLAGL1, PLCG2, PLEKHA1, PLEKHG1, PLEKHG2, PLEKHG6, PLEKHM3, PLS3, PLSCR1, PLSCR4, PLXDC2, PLXNA1, PM20D2, PNRC1, POLH, PPARA, PPFIBP1, PPL, PPM1F, PPP1CB, PPP1R21, PPP4R3B, PPTC7, PRICKLE1, PRKAG2, PRKD3, PRKX, PRNP, PROM1, PROS1, PRRG1, PRTFDC1, PRXL2C, PSAT1, PTAR1, PTCH1, PTPN14, PTPN4, PTPRK, PYM1, QKI, QPCT, QTMAN, RAB12, RAB23, RAB29, RAB42, RAI14, RAP2A, RAPGEF1, RAPGEF2, RARB, RASA2, RASAL2, RASGEF1B, RASSF2, RBFOX2, RBM7, RBMS1, RBMS2, RCAN3, RCN1, RDX, RGMA, RHBDF2, RHBDL2, RHOQ, RIF1, RIMKLB, RIMS3, RIOK3, RIPK2, RLF, RMP64, RND3, RNF150, RNF19B, RNF217, ROCK2, ROR1, RPE, RPS6KA3, RRAGC, RRAS2, RSU1, RUBCNL, RUNX3, RYK, SACS, SAMD4A, SAMTOR, SAV1, SCHIP1, SCLT1, SCPEP1, SDHD, SEL1L3, SEPTIN10, SERAC1, SERBP1, SERF2, SERPINB5, SERPINB8, SFRP1, SFT2D2, SGTB, SH3BP2, SH3GLB1, SH3KBP1, SIK2, SIKE1, SINHCAF, SIRPA, SIRPB1, SLC12A6, SLC16A1, SLC25A32, SLC35G1, SLC39A14, SLC5A3, SLC60A1, SLC71A2, SLC9A6, SLFN11, SLFN12, SLFN5, SMC5, SMCHD1, SMO, SMURF1, SNCA, SNRNP25, SNRNP35, SOCS5, SOD2, SOS1, SOX10, SOX9, SPAST, SPDEF, SPRY2, SPRY3, SPSB1, SPTBN1, SRPK1, SSPN, ST3GAL6, STARD4, STARD7, STK17B, STK24, STK38, STON1, STRN, SUPT7L, SVIL, SYNM, TAF4B, TANK, TBC1D1, TBC1D4, TBX19, TCF20, TCF7L1, TCF7L2, TEAD1, TENT4A, TES, TET1, TEX10, TEX264, TFCP2L1, TGFA, TIAM2, TIGD2, TJP2, TLCD3A, TLE4, TLR1, TLR2, TLR6, TMBIM1, TMEM117, TMEM123, TMEM17, TMEM170A, TMEM200A, TMEM217, TMEM220, TMEM237, TMEM38A, TMEM39A, TMEM43, TMEM71, TMOD2, TPST1, TRAM1, TRDMT1, TRIM2, TRIM29, TRPC1, TSPAN2, TSPAN33, TTC33, TTC7A, TTL, TTLL4, TUBB6, TULP3, TUT4, TXNRD3, UBA2, UBASH3B, UBE2E3, UBXN2A, UGP2, ULBP3, UQCR11, UQCRQ, USP31, USP34, USP6NL, VEPH1, VPS13A, VPS54, WBP1, WDR43, WTAP, WWTR1, XPO4, XPO5, XRN1, YAP1, YBX3, YEATS2, YES1, YIPF4, ZC3H12C, ZDHHC18, ZDHHC20, ZFAND5, ZFP82, ZFR, ZHX1, ZNF146, ZNF267, ZNF280C, ZNF292, ZNF383, ZNF462, ZNF507, ZNF512, ZNF518B, ZNF521, ZNF532, ZNF567, ZNF644, ZNF750, ZRANB2
Column: table2.docx-0-Co-expressed_genes_of_CLIP4_including_up_and_down-regulated_genes
Caption: Click here for additional data file

Paper: PMC7870488
